Source: Rummagene, which extracts columns of genes from supplementary tables. Genes are given as human symbols even where the study used another organism, and not in the table's order.

Genes (875): A2M AASDH ABCB9 ABHD17B ACADM ACBD7 ACRV1 ACSS1 ACTC1 ACTL6A ACVR1B ADAM19 ADAMTSL1 ADGRL2 ADORA2B AGGF1 AKAP9 AKR1C2 ALAS2 ALCAM AMD1 AMIGO2 AMOT AMT ANK3 ANKRD45 ANKS1B ANLN ANO2 ANP32E ANXA1 ANXA2 ANXA2R APOBEC3D APOBEC3H APOE APOL3 AREG ARHGAP11A ARHGAP18 ARHGEF18 ARID5B ARL4A ARL4C ARL6IP1 ARL6IP5 ARSJ ARSL ASAH2 ASAP3 ASB11 ASB9 ASPM ATAD2 ATP2A2 ATP5F1C ATP6V0D2 ATRX B2M B3GNT3 BARD1 BATF BAZ1A BCLAF3 BDKRB1 BHLHE23 BIRC5 BLZF1 BORA BST2 BTN3A2 BUB1B C16orf54 C1QL3 C1QTNF9 C20orf202 C2CD5 C3 C8orf48 CA4 CACNA1D CALD1 CALM2 CAMK2B CAMP CAPN6 CAPS CAPZA2 CARD14 CARNMT1 CASP1 CASP6 CAV1 CCDC102A CCDC15 CCDC7 CCDC88A CCIN CCL2 CCL22 CCL26 CCM2 CCNA2 CCNB2 CCNE2 CCNG1 CCT6B CD244 CD44 CD58 CD70 CD9 CDC40 CDC42 CDC45 CDH13 CDH2 CDK1 CDK17 CDKN1C CDO1 CENPC CENPI CENPK CENPP CENPU CEP162 CETN2 CETN3 CFAP61 CFAP92 CFB CFHR3 CHLSN CHM CHML CHRDL1 CHRFAM7A CHRNA4 CKAP2 CKAP2L CKB CLDN4 CLEC2B CLEC7A CLRN2 CLSPN CLUL1 CMTR2 CNRIP1 CNTN1 COL13A1 COL1A1 COPS2 COPS4 CPA4 CRABP2 CRACD CRBN CRYAB CRYZ CSE1L CSMD3 CSRP2 CSTF3 CTSC CTSK CTTNBP2NL CUX1 CXCR4 CYP2F1 DAB1 DAPL1 DARS1 DBF4 DBI DBN1 DBNDD2 DBP DCAF13 DCBLD2 DCK DCLK1 DCLRE1A DDAH2 DDB2 DDIAS DDO DDX18 DDX39A DEFA1B DEK DEPDC1 DEPDC1B DHRS13 DHRS3 DIP2A DIPK1C DKK1 DLD DLGAP5 DLX3 DMD DNAAF4 DNAJC15 DNAJC2 DNAJC8 DNTTIP2 DPF3 DSC2 DSEL DSP DTYMK DUS3L DUT EDIL3 EDNRB EHF EHHADH EID3 EIF1AY EIF3C EIF4A2 ELAVL3 ELF3 ELL2 ELMOD3 EMSY ENTPD1 EPHA3 ERAP1 ERAP2 ERBIN ERCC1 ERGIC2 ERI1 ERRFI1 ESCO2 ESD ESRRG EVX2 EXO1 EXOC5 F12 FABP7 FADS2 FAM111B FAM13A FAM13C FAM161A FAM184B FAM194C FANCD2 FBXO17 FBXO32 FBXO4 FBXW12 FCER2 FDXACB1 FFAR2 FGF22 FGF5 FGFR2 FILIP1L FIRRM FKBP1B FKBP6 FKBP7 FLG FMO5 FOXG1 FOXI3 FOXS1 FRMPD2 FSCN1 FTCD FXYD2 FXYD3 FZD2 GABRQ GAS1 GASK1B GDI2 GDPD4 GEMIN5 GFAP GGTLC1 GGTLC2 GHR GJD3 GLIPR1L1 GNAI3 GPCPD1 GPM6A GPM6B GPR160 GPR19 GPR39 GRB14 GRIA4 GRK4 GTF2F2 GTF2H2C GTF2H5 GTPBP8 GTSE1 H1-5 H2AC14 H2AC17 H2AC20 H2AC4 H2AZ1 H2AZ2 H2BC9 H3-3B H3C10 H3C7 H3C8 H4C2 HACD3 HAT1 HAUS1 HAUS8 HBB HBD HBG1 HBM HCFC1R1 HDAC8 HDAC9 HELLS HERC6 HES4 HEXIM1 HIF1A HMCN1 HMGA2 HMGB2 HMGN3 HMMR HMX2 HNMT HOXB7 HRCT1 HS3ST1 HSD17B11 HSF4 HSFX1 HSFY1 HSP90B1 HSPA4 HSPA8 HTR3A HTRA4 ID2 ID3 IER5L IFI44 IFI44L IFI6 IFIT1 IFITM1 IFNA4 IFNLR1 IGFBP6 IGFN1 IL1RN IL32 INA INSM1 IPO9 IRF4 ISG15 ITGA1 ITGA4 ITGA6 ITGB3BP ITPRID2 KATNAL2 KBTBD7 KCNJ8 KCNK5 KCNN4 KDELR3 KDM3A KDR KIAA0753 KIF11 KIF18A KIF18B KIF20A KIF20B KIF23 KIF26B KIF3B KLF6 KLF7 KLKB1 KMT2A KPNA2 KRI1 KRR1 KRT3 KRTAP4-8 KTN1 LAMA4 LAMC2 LAMTOR3 LARP7 LCLAT1 LDB2 LDHA LDHB LEFTY2 LGALS16 LMCD1 LMNB1 LOXHD1 LOXL2 LRATD2 LRCOL1 LRRC10B LRRC17 LRRC40 LTBP1 LUC7L3 LYPD1 MAD2L1 MADD MALT1 MANF MAP2K6 MAP3K5 MARCHF4 MARF1 MASTL MATN2 MATN3 MATN4 MCM10 MCM7 MDH1 MEIS1 MEIS2 MELTF MEP1B METTL18 MGAT4A MGP MICU2 MMP10 MMP12 MMP7 MNAT1 MND1 MNS1 MORF4L2 MPZL2 MRPL13 MRPL43 MS4A13 MS4A3 MSANTD1 MSL3 MSMB MT1F MTFR2 MUC1 MUC16 MUC20 MXD3 MYB MYBL1 MYH2 MYL10 MYL12A MYL12B MYLK MYNN MYOZ1 MZF1 NACAD NANOS2 NAPEPLD NAT2 NCAPD2 NCAPG NCEH1 NCKAP5 NDC80 NDOR1 NDP NDRG2 NEDD1 NEFL NEK11 NEK2 NEMF NET1 NEXN NF2 NFATC2 NFYB NICOL1 NIPSNAP3A NIPSNAP3B NKX3-1 NLGN3 NMD3 NME7 NMI NMU NOL11 NOL8 NOP58 NOSTRIN NOTUM NOX4 NPAS4 NPR2 NPY1R NR1I3 NR2F2 NR4A2 NRARP NRDE2 NREP NTF4 NTRK2 NUDT12 NUDT14 NUP37 NUP85 NUS1 NUSAP1 OAS1 OAS2 OBP2A ODAD3 OGN OR2T10 OR5H1 OR5M1 ORC4 OTULINL PAFAH1B3 PALM PAXBP1 PBK PBRM1 PCDH10 PCDH15 PCLAF PCLO PCNX3 PDCD10 PDCD2L PDCL2 PDE1C PDK3 PDLIM2 PDZD9 PGM2L1 PHF19 PHF21B PHOSPHO1 PIERCE1 PIKFYVE PINLYP PIPOX PKP3 PLA2G2D PLAU PLCH1 PLEKHS1 PLK2 PLK4 PLOD2 PLPP1 PLPP4 PLS3 PMEPA1 PMS1 PNISR POLE2 PON3 POPDC3 POT1 POU3F2 PPA1 PPP1CB PPP1CC PPP1R21 PPP1R3G PRC1 PRIM1 PRKACG PRKN PROP1 PSD2 PSG1 PSG4 PSMC6 PSMG4 PSPC1 PTEN PTGS1 PTHLH PTN PTPN18 PTPRQ PXN RAD51 RAD51AP1 RAD54B RANBP1 RANBP2 RASA4 RAX2 RBBP8 RC3H1 RDM1 RDX REC114 RECQL REG1B REM1 REP15 RERG RGS3 RGS4 RGS7BP RGS9BP RHOA RHOJ RIGI RIMS1 RIPOR1 RMI1 RNASEH2A RPAP3 RPL21 RPL22L1 RPL36AL RPRM RRM2 RSPO3 RSRC2 RTKN2 RTL8B RTP3 RUNX1 RYK S100A14 S100A2 S100A3 S100A4 S100A9 S100B SAA1 SAMD9 SAMD9L SAP30 SARNP SASS6 SAT1 SBSN SCN5A SCNN1G SCP2 SDS SEC61A2 SECISBP2L SEMA3A SEMA3C SEPTIN7 SERBP1 SERPINA5 SERPINB8 SERPINF1 SFN SGCE SGK1 SGO1 SGO2 SH2D1A SHCBP1 SHMT1 SHOC1 SIRPB1 SKA2 SLC10A5 SLC14A1 SLC26A7 SLC26A9 SLC44A5 SLC45A2 SLC4A8 SLC6A18 SLCO1B3 SLITRK1 SLITRK6 SMARCA1 SMIM1 SMPD3 SNAI2 SNCA SNRPD3 SNRPE SNX14 SNX4 SNX6 SNX7 SOCS2 SOWAHA SOWAHD SOX2 SOX21 SOX4 SP100 SPANXA2 SPATA22 SPATA31D1 SPMIP7 SPOPL SRP72 SRPX SRRT SRSF10 SRSF6 SSC5D ST6GALNAC2 STAC3 STAG2 STARD4 STIL STK17A STMN1 STON1-GTF2A1L STX1B STX2 SUCLG2 SULT6B1 SUMO1 SUN1 SUV39H2 SYBU SYNC SYNE2 TACSTD2 TAF1 TAF1A TBC1D15 TBC1D32 TBR1 TCEAL8 TDG TERB1 THBS2 THOC2 THOC6 THOP1 TLE6 TLK1 TM4SF1 TMEM108 TMEM144 TMEM244 TMPO TMPRSS13 TMSB15A TMSB4X TNC TNFRSF11B TNFSF10 TNFSF18 TNNT1 TNPO2 TNS3 TOP2A TP53I3 TRAF3IP2 TRIM14 TRIM2 TRIM36 TRIM5 TRIM59 TRIM6 TRIM64C TRIM71 TRIML1 TRMT11 TRPC4 TRPC7 TRPM3 TSPAN19 TSPAN4 TUBA1A TUBB2A TUBD1 TVP23B TWF1 TXNDC9 TYMS TYW3 U2AF1 UACA UBA7 UFC1 UGT2A3 UHMK1 UPK3BL1 USP1 USP16 VCAN VDAC3 VEGFC VEPH1 VHLL VIRMA VPS35 VRK1 VRK2 VTCN1 WDR4 WDR47 WDR81 WDR89 WNK3 WNT8B WNT9B XK XRCC4 XRCC5 YEATS2 ZBP1 ZBTB1 ZC3H15 ZKSCAN2 ZMYM1 ZNF138 ZNF208 ZNF22 ZNF221 ZNF222 ZNF223 ZNF230 ZNF253 ZNF254 ZNF26 ZNF277 ZNF280A ZNF326 ZNF33A ZNF365 ZNF385D ZNF432 ZNF467 ZNF486 ZNF594 ZNF608 ZNF626 ZNF639 ZNF644 ZNF675 ZNF680 ZNF705G ZNF711 ZNF728 ZNF799 ZNF85 ZNF91 ZNF92 ZNF93 ZNG1B
Column: 13046_2014_108_MOESM5_ESM.xls-U251_HATi_II_vs_U251_up-Unnamed_8

Genes (928): ABCC11 ABCD3 ABCF2 ABL2 ABTB1 ACE2 ACIN1 ACRV1 ACSL1 ACSL4 ACSS3 ACVR1B ADAM7 ADCK1 ADD2 ADIRF ADTRP AFAP1L2 AGAP4 AGBL1 AGBL3 AHCYL2 AIF1 AIRE AKAP3 AKR1C2 AKR1C3 AKR1C4 ALG3 AMBP AMPD2 ANGEL1 ANGPT2 ANGPTL1 ANGPTL4 ANKRD31 ANKRD50 ANKRD52 ANO7 AP2B1 APCS APOC1 APOC2 AQP4 ARHGAP9 ARHGEF25 ARL13A ARRDC2 ARSA ARSI ASAP3 ASB14 ASB4 ASB8 ASIC5 ASNS ASPDH ASPH ASXL2 ASZ1 ATAD3A ATF6B ATOSA ATP13A1 ATP13A3 ATP1A4 ATP6V1E2 ATP8B2 ATP9B ATRN ATXN1 ATXN1L ATXN2L AWAT2 AXDND1 B3GALT4 B3GNT8 B4GALT7 BAG6 BBC3 BCL11A BCL2 BEX1 BEX2 BEX4 BIN1 BLTP3B BLVRB BMF BMPER BRCA1 BTC BTG2 BTNL8 BTNL9 C1QTNF3 C1orf185 C1orf198 C1orf54 C1orf56 C20orf96 C2orf78 C3orf18 C4B C4BPB C5AR1 C6orf52 C6orf89 CA2 CA8 CACNA1G CALHM6 CAPZA1 CASP8 CBFA2T3 CBLC CBLN1 CCDC117 CCL1 CCL23 CCL3L3 CCN4 CCN5 CCNJL CCNK CCNQ CCNT2 CD1C CD207 CD80 CD96 CDC42EP1 CDK16 CDKL4 CDKN2B CDNF CDX2 CELF2 CEMP1 CEP120 CEP192 CEP63 CERKL CERS3 CES5A CFAP100 CFAP47 CGGBP1 CGNL1 CHAC1 CHIC1 CHST6 CHST9 CIMAP1C CITED1 CLCF1 CLDN1 CLDN10 CLDN16 CLEC16A CLEC2A CLEC7A CLIC3 CLU CMKLR2 CNEP1R1 CNKSR2 CNNM2 CNOT9 CNR2 CNTRL COL6A3 COL9A3 COMTD1 CPT1B CRIP1 CRISP1 CRYBG2 CSF2RA CSH2 CT45A5 CT47A10 CTAGE4 CTAGE9 CTH CTRC CTSG CTSS CTSW CTSZ CXCL1 CXCL13 CXCL2 CXCL3 CYB561D1 CYFIP2 CYP2B6 CYP2E1 CYP2S1 CYP4B1 CYP4F12 CYSLTR1 CYTH4 DAB2 DACT2 DBNDD1 DCAF12L1 DCN DCX DDIT3 DEFB1 DEFB128 DEFB131A DEGS2 DENND4A DES DGKB DHRS7C DHRS9 DHX30 DICER1 DIO1 DISP2 DKKL1 DLEC1 DMD DMXL2 DNAH5 DNAJA3 DNAJC6 DNASE1 DOCK11 DOCK5 DPH5 DRC1 DRD5 DRP2 DTNB DUSP6 DYNLT4 DYRK3 DYSF EDA EDA2R EDEM1 EGFL6 EGR1 EGR4 EIF1B EIF2AK3 EIF4EBP1 ELAPOR1 ELK4 ELMOD1 EMILIN2 EML2 ENDOV ENPP2 ENTPD4 ENTREP3 EPHB2 EPM2A EPN3 ERAS ERBB2 ERBB3 ERN1 ERVMER34-1 ESRP1 ETV3 ETV5 EVL EXD2 EYS FAM110D FAM178B FAM187B FAM227B FAM89A FAM8A1 FBXO2 FCGR1A FCGR2B FCRL1 FCRL4 FEV FGF14 FGFR1 FHL1 FIBIN FIP1L1 FNDC3A FOS FOXA2 FOXH1 FOXI1 FREM1 FREM3 FREY1 FSD1L FTH1 FUT5 FXYD1 FYN FYTTD1 FZD10 G6PD GABARAPL1 GABRA6 GABRR3 GAD2 GADD45A GAK GARIN4 GATA2 GBF1 GBP7 GCLM GCNT4 GDF15 GEM GFRA2 GGT5 GH2 GHRL GIPR GLB1 GLRA2 GLRX2 GNAQ GNB4 GNRHR GOLGA3 GOLM1 GOT1 GP2 GPR143 GPRC5C GPRIN1 GPRIN2 GPT2 GPX7 GRIA1 GRM5 GRP GSG1 GSPT1 GSTT2B GTPBP3 GTSF1 GUCY2F GYPC GYS1 GZMM H3C3 H4C1 HAPLN2 HAPLN4 HAVCR1 HCN4 HEATR4 HERPUD1 HES3 HIPK2 HLCS HMOX1 HNRNPA1L2 HNRNPUL1 HOPX HOXA13 HOXC6 HS6ST2 HTRA3 HUS1B HVCN1 IARS1 IDH1 IDS IER3 IFNA2 IFNA8 IFNLR1 IFRD1 IFT81 IGF1 IGFALS IGFBP3 IL17REL IL2 IL20RA IL20RB IL22RA2 IL24 IL33R INHBB INSRR IRF5 IRF6 ITCH ITFG2 ITGB7 IZUMO4 JADE1 JMJD8 KANSL1 KAZN KCND3 KCNIP2 KCNK16 KCNMA1 KCNQ1 KCTD13 KDM5C KIAA1210 KIF13A KIF5A KIR3DL3 KLF11 KLHDC7B KLHL5 KLK7 KNL1 KRABD1 KRT222 KRTAP10-6 KRTAP12-1 KRTAP19-7 KRTAP26-1 KRTAP7-1 KRTAP9-3 LARP6 LCE1F LDLRAD4 LEMD2 LFNG LGALS12 LHFPL2 LILRB1 LILRB5 LIMS2 LINGO4 LIPF LMAN1 LMX1A LPIN2 LRAT LRCH1 LRCH3 LRFN2 LRPAP1 LRRC31 LRRC4B LRRN3 LRTM1 LURAP1L LY6G5B MAFA MAGEC3 MAGI2 MAMLD1 MAP1LC3B2 MAP2 MAP3K15 MAPK10 MBD3L4 MBNL3 MCF2 MED31 MESP2 MFSD2A MIA2 MICU1 MID2 MIER1 MIIP MLXIPL MMP19 MMP3 MOCS1 MOGS MOK MOS MOV10L1 MPIG6B MPL MPST MPZL1 MS4A15 MSX2 MT1A MTARC1 MTHFD1L MUC22 MUC5B MUSTN1 MXD1 MXD3 MYL1 MYO9A MYOD1 MYOG MYOM1 MYRF MYT1 MYZAP N4BP3 NACA NACC2 NCKAP1 NCKAP5L NCOA7 NCR1 NDEL1 NDNF NEURL4 NFATC4 NFIL3 NHERF2 NHSL3 NIBAN1 NIPAL1 NKX2-1 NKX3-2 NLRP3 NMNAT1 NMT2 NOG NPAT NPFF NPHP3 NPM1 NPPA NPSR1 NPTXR NPVF NQO1 NR0B1 NRCAM NSMAF NT5C1A NUBPL NUDCD1 NUDCD3 NUP205 NUPR1 NUTM2G OLFML2B OLR1 OMP OPA3 OPCML OPHN1 OPN1LW OR10G4 OR13G1 OR1K1 OR2A1 OR2A7 OR2M5 OR2T33 OR4A15 OR4C45 OR4K17 OR51E2 OR5H15 OR8H2 OR8U3 OSBPL6 OSGIN1 OTUD1 OTUD5 OTX1 OTX2 P2RY10 PABPC1L2A PADI1 PATL1 PAX3 PAX7 PAX8 PCDH15 PCK2 PCSK5 PDE1C PDE3B PDE6C PDE6G PDE6H PDLIM2 PECAM1 PELI2 PEX19 PGAP2 PGPEP1 PHF8 PHLDB3 PHLPP2 PID1 PIGS PIK3R1 PITX3 PKMYT1 PKP4 PLEKHG7 PLPPR4 PNMA2 POTED PPARD PPFIA2 PPFIBP2 PPIL6 PPP1R12B PPP1R15A PPP4R4 PQBP1 PRAMEF15 PRAMEF17 PRAMEF9 PREPL PRICKLE2 PRKAB1 PRKACB PRKCZ PRKRA PRNP PROC PRODH PROZ PRPH2 PRR23C PRR35 PRRX1 PRXL2A PSAT1 PSCA PSENEN PTCHD3 PTX3 PUS10 PVALB PXK PXN RAB39B RAB44 RAI14 RAPGEF6 RASGRP2 RASSF1 RASSF2 RBBP4 RBM33 RBP3 REG3G RENBP REPIN1 RERE RFPL4A RGPD2 RGS11 RGS22 RHEBL1 RHEX RHOH RIBC1 RIBC2 RNASE2 RNASE6 RNASE9 RND3 RNF19B RNF4 RNF41 RNF6 RNLS RORC RPH3A RPL18A RPL7A RPS4Y1 RPS6KA5 RS1 RUBCN RXFP2 RXFP3 RXRG S100A7 SACK1F SALL4 SAMD10 SARDH SBSPON SCN11A SCN5A SCNN1A SCOC SCYL3 SDK2 SEC14L2 SENP5 SEPSECS SEPTIN4 SERINC4 SERPIND1 SF3B3 SGCD SGCG SGTB SH2D3C SH3BGR SH3RF2 SHISA8 SHOC1 SHTN1 SIGLEC14 SIGLEC5 SIGLEC7 SIX4 SLC12A8 SLC12A9 SLC13A3 SLC13A4 SLC13A5 SLC16A14 SLC17A3 SLC17A6 SLC1A4 SLC22A10 SLC22A24 SLC22A6 SLC24A2 SLC24A4 SLC25A30 SLC25A45 SLC26A5 SLC26A6 SLC29A4 SLC37A1 SLC3A2 SLC4A5 SLC4A8 SLC66A2 SLC6A19 SLC7A11 SLC7A6 SLC9B2 SLC9C1 SLCO6A1 SLFN5 SLITRK4 SMCO3 SNRNP70 SNTB1 SNX14 SNX20 SNX22 SNX24 SORBS2 SOS1 SOX18 SOX5 SP3 SP4 SPO11 SPTB SPX SQSTM1 SRGAP2 SRXN1 SSX2 SSX4 ST3GAL1 ST3GAL5 STAM2 STAT4 STC2 STK32A STK40 STRN4 STX11 STX16 SUPT7L SYCP2 SYN2 SYNJ1 SYNRG SYTL5 SYVN1 TACR1 TAF7L TANC2 TAS2R14 TAS2R20 TBC1D14 TBC1D20 TBC1D22B TBC1D8B TBKBP1 TBXA2R TBXAS1 TCF7 TCHH TEDC1 TES TET1 TEX14 TEX15 TEX36 TFAP2D THAP7 THSD4 TIMP3 TKTL1 TLR8 TMBIM6 TMC2 TMED8 TMEM107 TMEM273 TMIGD2 TMPRSS11E TMPRSS15 TMPRSS3 TNFRSF10B TNFRSF17 TNFRSF4 TNIK TNRC6B TOLLIP TOM1 TP53RK TPCN1 TPD52L1 TPH1 TPP1 TPP2 TPSAB1 TRANK1 TRAPPC6B TREM1 TRIM23 TRIM3 TRIM39 TRIM44 TRIM49D1 TRIM66 TRIP12 TRPM1 TRPV6 TSC1 TSC22D3 TSEN15 TSPAN8 TSPYL2 TTC13 TTC8 TUBE1 TUBGCP6 TUFT1 TXNRD1 TYROBP UBALD2 UBASH3A UBE2U UBE4A UBL4B UBXN7 ULBP3 UNG VASH2 VAV1 VAX1 VEPH1 VGLL4 VIL1 VNN2 VPS13B VPS13C VRK3 VSIG1 VXN WARS1 WDR17 WIPF3 WIPI1 WIPI2 WNT3A XAGE2 XBP1 XDH XPNPEP1 XPO5 YARS1 YDJC YJEFN3 YY1AP1 ZAN ZBTB16 ZBTB42 ZCCHC8 ZFAND3 ZFYVE1 ZIC4 ZKSCAN8 ZMYND11 ZNF154 ZNF282 ZNF329 ZNF354B ZNF383 ZNF385A ZNF415 ZNF420 ZNF462 ZNF468 ZNF48 ZNF503 ZNF540 ZNF549 ZNF570 ZNF652 ZNF696 ZNF705D ZNF780A ZNF835 ZNF844 ZSCAN26 ZSWIM1 ZZEF1
Column: 13046_2014_108_MOESM5_ESM.xls-U251_HATi_II_vs_U251_down-Unnamed_8

Genes (337): ABHD15 ADARB1 ADGRD1 ADGRG3 AFMID AGAP5 AGK AHR AKNAD1 ALG8 AMMECR1 ANKRD44 ANXA5 AOPEP APCDD1L APOBEC3G APPBP2 AQP2 AQP5 ARAP2 ARHGAP19 ARHGAP5 ARK2C ARL6IP6 ASAH1 ASTN2 ATF2 ATF7IP2 ATG10 ATOSA ATOX1 ATP5MC1 ATP5MG BANP BARX1 BBS4 BCAR3 BCAS1 BNC2 BOLA3 BRINP3 C21orf91 C5orf34 CACNA1C CADM1 CAMTA1 CAPN5 CCDC39 CCDC88C CCNQ CCT8 CD27 CD44 CD58 CENPP CERS3 CERS6 CFAP91 CHODL CIITA CLDN14 CLDN25 CLK1 CLYBL COL18A1 COQ7 CRYGN CTDSPL2 CUL4A CYBA DDC DENND11 DEXI DHRS1 DHX35 DIS3L DLC1 DLEU7 DMKN DNAAF19 DNAJB8 DPH6 DPP6 DRC7 DSE ECE1 ECT2L EDIL3 EFCAB13 ELFN1 ELP4 ENC1 ENPEP ENY2 EPB41L4A EPCAM EXTL3 EZH1 F7 FABP12 FBH1 FCGR2B FCGR2C FER1L5 FGL1 FMN2 FOXJ1 FSIP2 FUT3 FUT4 FXYD2 FXYD6-FXYD2 GABPB1 GALNT18 GALNT9 GAS6 GASK1B GCSAML GMEB2 GNAO1 GNG5 GSK3B HAND2 HAS2 HECW1 HECW2 HINT1 HIPK1 HMGA2 HNF4A HOATZ HOXA13 HOXB5 HOXB6 HS3ST3B1 HSD11B2 HSDL2 HSFY1 HSFY2 ICMT ID2 IDH1 IDO1 IFNE IL6R IMPACT ING2 IRAG2 ITFG1 ITGA3 ITGA6 ITGB3BP ITPR1 ITPR2 JAKMIP2 JARID2 JPT1 KATNIP KCNK3 KCNMB2 KCNN2 KDM4C KIF1C KLF6 KLHL1 KLRC4-KLRK1 KLRK1 LARP7 LEPR LGR4 LHFPL3 LHX1 LIMA1 LIMD2 LIPA LIPI LMCD1 LMO1 LMX1B LOXL1 LPIN2 LPP LRMDA LRR1 LRRC7 LRRC9 LY6E LYN MAP3K4 MAST4 MBTPS1 MCC MCHR1 MCM3AP MCPH1 MEIS2 MFAP3L MMP20 MNT MPRIP MTA1 MTCL1 MTMR3 MTX1 MUC20 MYB MYO1D MYO3B NAPA NFIA NIPBL NOL8 NPEPPS NR2F2 NR6A1 NREP NRG3 NUDT13 OGFRL1 P2RX7 PAH PAK3 PAPPA PAX8 PCDH10 PDCD6 PDIA5 PDK1 PDXDC1 PEBP4 PFN2 PHACTR2 PITPNB PIWIL4 PKD1L3 PLCXD1 PLEKHA7 PLOD2 POT1 POU3F1 POU5F1B PPFIA1 PPFIA2 PPP1R14B PPP2R2D PRICKLE1 PRKCE PRKG1 PTPRG RABGGTA RALY RASA4 RCN1 RFX3 RMDN2 RNASE12 RNF157 RNPEP RO60 RRP7A SBF2 SCFD1 SDK2 SEMA3B SERPINA11 SERPINA9 SGO1 SH2B1 SH3GL3 SH3PXD2A SLC22A23 SLC24A5 SLC30A4 SLC39A12 SLC39A13 SLC41A3 SLCO5A1 SLIT1 SMARCD3 SMG6 SNRPD1 SOX2 SP2 SPATA3 SPOPL SRRM3 SRSF10 ST8SIA6 STEAP1B STK24 STK4 STX8 SVIL SYNPO2L SYT10 TBC1D2B TES TEX36 TGFB2 THBS1 THOC1 THSD4 TICRR TIPARP TMC7 TMEM161B TMEM254 TMEM61 TMEM72 TMPRSS5 TNFSF10 TNFSF18 TRHDE TRIM52 TRPM1 TSPAN5 TSPEAR TSSK1B TXNRD1 UAP1 UBE2Z UBE4A USP17L1 USP17L4 UTY WAPL WFDC1 WT1 XKR6 ZFHX4 ZGRF1 ZHX2 ZNF143 ZNF287 ZNF521 ZNF528 ZW10
Column: 13046_2014_108_MOESM7_ESM.xls-U251_HATi_II_vs_U251_up-Unnamed_18

Genes (520): A2M ACSL6 ACTA2 ADAD2 ADAM28 ADAM7 ADAMDEC1 ADAMTS16 AHI1 AKAP13 ALG1L2 ALKBH5 ALMS1 ANK1 ANKEF1 ANKRD11 ANKRD33B ANKRD34C ANKRD36B APCDD1L ARHGAP23 ARHGAP26 ARHGEF26 ARHGEF35 ARHGEF9 ARID4B ASB15 ATOSA ATP11A ATP13A3 ATP5MC2 ATP5MG ATP6V0E2 ATXN1 AVL9 BAALC BCL11A BCL7B BCL7C BDNF BIRC6 BMP8A BRD2 BSN BTG1 C12orf56 C1orf167 C1orf50 C3orf80 CABLES1 CADM1 CALCOCO1 CAMK2G CAMK4 CARD14 CBY1 CC2D2B CCDC127 CCM2 CCNJ CDC14B CDC20 CELF2 CERKL CFAP418 CHFR CHRNA5 CHRNA7 CHRNB3 CLCN6 CLCN7 CLSTN2 CLSTN3 CNDP1 COCH COG6 COL5A1 COPB2 COPS8 COQ10A COXFA4L2 CPA6 CPB2 CPVL CPXM2 CRADD CSF3 CSNK2A2 CTAGE4 CYSRT1 CYYR1 DAB1 DBH DCDC1 DCTN1 DDN DDX25 DEAF1 DENND3 DGCR2 DHRS13 DIRAS3 DIS3L2 DISC1 DLG1 DLG2 DLGAP1 DNAH17 DNAH3 DNM3 DR1 DTYMK DUSP19 DUSP8 DYNLL2 DYNLRB2 E2F3 E2F5 EDRF1 EGLN3 EIF2B5 EIF4B EIF4ENIF1 ELAPOR1 EMC3 EMP2 ENDOU ENG ENHO EOLA2 EPC1 EPGN ESAM ESRRB ETV7 EXTL3 EYA4 FABP5 FAF1 FAM117A FANCL FARP1 FAS FBLN2 FBP2 FBXL22 FBXO16 FBXO38 FER1L6 FGF1 FGF14 FHAD1 FIGNL2 FIP1L1 FKBP1A FKBP4 FNBP1 FOCAD FOXD1 FSIP2 FSTL4 FZD10 GABRA5 GASK1B GCC2 GIGYF2 GJA9 GLYATL1 GMDS GNG12 GPR84 GRB2 GREM2 GRM8 GTSF1 HAUS4 HEATR4 HECW1 HORMAD2 HOXA1 HOXA2 HOXA3 HOXA6 HOXB5 HOXB6 HOXC13 HOXD1 HSPA1A ICA1 IFNG IL26 INHBA INO80D ISLR ITGA4 ITGA5 ITGA9 ITPR2 IZUMO3 KAT6B KCND3 KCNMB2 KCNQ2 KCNQ5 KCTD21 KIF13B KIF26A KIF2B KIF9 KLC2 KREMEN1 KRT86 KRTAP5-1 KRTAP5-2 KSR1 L3MBTL2 L3MBTL4 LAMP5 LANCL3 LASP1 LCMT1 LHX5 LITAF LMNTD1 LNX1 LRCH3 LRMDA LRP8 LRPAP1 LSAMP LTBP2 LURAP1L MACROD2 MAP3K14 MAP3K5 MAP6 MAPKAPK5 MASP1 MATN1 MAZ MCHR2 MED15 MMP20 MMP25 MMP9 MNX1 MOB2 MPC1 MRC1 MROH7 MRPL23 MSANTD2 MSLN MTERF4 MTHFD2L MTMR3 MTUS1 MUC19 MUC20 MYCBP MYCL MYCN MYH1 MYH2 MYH4 MYH8 MYO15A MYO1D MYO1E NAA38 NCAPD2 NEDD9 NEURL1 NEURL1B NFE2L1 NHS NHSL1 NINJ2 NKAIN3 NLRC5 NOP14 NPIPB3 NPPA NQO2 NR1H2 NSUN5 NTM OAZ3 OR2A1 OR2A42 OR2A7 OR3A1 OR4F16 OR4F29 OR4F3 OR52B2 OR56B4 ORMDL3 P2RX6 P4HA2 PACRG PAPPA PARD3 PAX8 PCDH15 PCDHA1 PCDHA10 PCDHA2 PCDHA3 PCDHA4 PCDHA5 PCDHA6 PCDHA7 PCDHA8 PCDHA9 PCP2 PDE3A PDE5A PDPK1 PDZRN4 PEBP4 PET100 PGAP6 PIEZO2 PINX1 PITPNA PITPNB PKD1 PKN2 PLCE1 PLCH1 PLS3 PLXNC1 PNPO POT1 POTEH POU2F2 POU5F1B PPM1A PPP1R36 PRDM15 PRH1 PRH2 PRKAG1 PRKRA PROX1 PRR4 PRR5L PRSS21 PSMA3 PSMA5 PSMB8 PXT1 PYCR1 QTMAN RAB11FIP2 RAET1E RAET1G RAI1 RAP1A RAPGEF3 RASGRF2 RBBP8 RBM25 RDH10 RFPL1 RHBDL2 RMI2 RNF130 RNF217 RNPS1 RPH3AL RPL34 RXFP1 SAP30BP SAT1 SBF2 SCAND3 SDCBP2 SERHL2 SHISA6 SHMT2 SHROOM3 SIK3 SLC12A5 SLC12A9 SLC16A1 SLC17A6 SLC22A4 SLC22A5 SLC25A51 SLC26A4 SLC28A2 SLC35E2B SLC35F3 SLC44A3 SLC5A10 SLC9A9 SLIT3 SMARCC1 SMG6 SNAP25 SNED1 SNRK SNX29 SORCS3 SOX7 SPATA17 SPDYE1 SPINDOC SPNS1 SPRED2 SPTBN1 SRGAP1 SRGAP3 SSTR5 ST3GAL6 STARD10 STIM2 SUPT16H SYT2 TAF1 TAP1 TAPT1 TAS2R13 TAS2R14 TAS2R19 TAS2R20 TAS2R30 TAS2R31 TAS2R43 TAS2R46 TAS2R50 TBCA TBCE TEDC2 TEKT4 TES TIAM2 TIFAB TK2 TLK2 TM4SF19 TM9SF2 TMCO1 TMEM132D TMEM139 TMEM209 TMEM220 TMEM44 TMOD2 TNR TOPORS TP53I13 TPD52L2 TPSD1 TRPM3 TSNAX TTC21B TTC28 TTC39C TTC4 TTLL5 TTN TUBA4A TWSG1 TYRP1 UACA UBAC2 UBE2D4 UBE2R2 UBE4A UPK3B USP3 UTY VAV2 VLDLR VPS33B VPS9D1 VRK2 VSTM2B VWA1 VWC2L WARS2 WDR26 WDR74 WDR81 WEE2 WLS WWOX WWTR1 XAF1 XBP1 XKR6 YPEL3 ZBED3 ZBTB20 ZBTB37 ZEB1 ZEB2 ZFP2 ZIC4 ZMPSTE24 ZNF263 ZNF267 ZNF337 ZNF354A ZNF354B ZNF385A ZNF516 ZNF519 ZNF536 ZNF540 ZNF571 ZNF582 ZNF608 ZNF670 ZNF695 ZNF84 ZNF891
Column: 13046_2014_108_MOESM7_ESM.xls-U251_HATi_II_vs_U251_down-Unnamed_18

Genes (460): A2M AASDH ABCD3 ABTB1 ACSL1 ACTC1 ACVR1B ADD2 AFAP1L2 AGBL1 AGBL3 AIF1 AIRE AKR1C2 AMIGO2 ANK3 ANKRD31 ANKRD45 ANKRD50 ANO2 ANP32E ANXA1 AP2B1 APOBEC3D APOBEC3H APOC1 APOC2 APOE ARHGAP11A ARHGEF25 ARL4C ARL6IP1 ARSA ARSI ASAP3 ASB4 ASIC5 ASPH ASXL2 ATP5F1C ATP9B B2M B4GALT7 BAG6 BHLHE23 BIN1 BIRC5 BLTP3B BMPER BTG2 BTN3A2 BTNL8 BTNL9 C1QTNF9 C1orf198 C1orf54 C2CD5 C3orf18 C6orf52 CALD1 CAMK2B CAV1 CBLC CCIN CD1C CD207 CD44 CD58 CD9 CDC42EP1 CDC45 CDH13 CDKN1C CDO1 CDX2 CELF2 CEMP1 CENPP CENPU CEP162 CERS3 CETN3 CGNL1 CHIC1 CHRFAM7A CHRNA4 CKAP2 CLDN10 CLUL1 CMKLR2 CNR2 COL1A1 COL9A3 CPT1B CRABP2 CRACD CRIP1 CSH2 CSTF3 CT45A5 CTAGE9 CTH CTSK CTSS CXCR4 CYP2E1 CYP4F12 CYTH4 DACT2 DARS1 DBI DBN1 DBNDD1 DCAF13 DCBLD2 DCLRE1A DDAH2 DEFA1B DEFB1 DHRS13 DHRS9 DICER1 DKK1 DLX3 DMXL2 DNAH5 DPH5 DRD5 DSC2 DTNB DTYMK DUSP6 DYSF EDNRB EGFL6 EHF EIF1B EIF4EBP1 ELL2 ENTPD4 ERN1 ERRFI1 ETV5 EXD2 EXOC5 F12 FADS2 FAM89A FANCD2 FCGR1A FIBIN FOXA2 FOXG1 FOXH1 FREM3 FREY1 FTH1 FXYD1 FXYD3 FYN FYTTD1 FZD10 GAK GARIN4 GASK1B GATA2 GCNT4 GDI2 GEM GH2 GHRL GLB1 GLRX2 GOLM1 GPCPD1 GPM6B GPR39 GRK4 GTF2F2 GTF2H5 GTSE1 H1-5 H2AC14 H2AC17 H2AC20 H3C10 HAPLN2 HAT1 HES4 HMCN1 HMGA2 HMGB2 HMGN3 HNRNPA1L2 HOPX HRCT1 HSPA8 HUS1B HVCN1 IARS1 ID3 IER3 IER5L IFITM1 IFRD1 IGFBP3 IL1RN IL33R IRF4 ISG15 ITFG2 ITGA6 ITGB3BP JMJD8 KATNAL2 KCNIP2 KCNQ1 KDM5C KIF23 KIF5A KLF11 KLF6 KLF7 KLHDC7B KLHL5 KRTAP26-1 LAMA4 LARP6 LCLAT1 LDB2 LDHA LEMD2 LFNG LMCD1 LMX1A LRATD2 LRCH3 LRFN2 LRPAP1 LRTM1 LTBP1 LUC7L3 LURAP1L LY6G5B MAFA MAP1LC3B2 MARCHF4 MCM7 MEIS2 MIA2 MOK MPIG6B MS4A13 MS4A15 MSANTD1 MSX2 MUC22 MXD1 MXD3 MYH2 MYOG MYRF MYZAP N4BP3 NACC2 NEDD1 NEK2 NEMF NET1 NFIL3 NKX3-1 NOL8 NOSTRIN NOX4 NPFF NPR2 NPSR1 NPTXR NPVF NR2F2 NUSAP1 NUTM2G OGN OTX2 PAX3 PAX8 PCDH10 PCK2 PCNX3 PECAM1 PHOSPHO1 PIGS PIK3R1 PIPOX PKP3 PLEKHS1 PLK2 PLPP1 PLS3 PMEPA1 POLE2 PON3 POPDC3 PPP1CC PPP1R21 PPP4R4 PRKACB PRODH PROP1 PRR35 PSD2 PSMG4 PTEN PXK PXN RAB39B RAD54B RASSF1 RBM33 RBP3 RC3H1 RDX RGPD2 RGS3 RHOJ RIBC1 RIBC2 RIPOR1 RND3 RNF6 RNLS RPAP3 RPL21 RPL36AL RPS6KA5 RRM2 RTL8B RUBCN RUNX1 RXRG SAMD10 SAMD9 SAMD9L SAP30 SBSPON SCN11A SCNN1A SCYL3 SDK2 SENP5 SGCE SGCG SGK1 SGO1 SHMT1 SHOC1 SIGLEC14 SIGLEC5 SLC10A5 SLC1A4 SLC24A2 SLC25A30 SLC25A45 SLC66A2 SLC6A18 SLC6A19 SLC7A6 SLCO6A1 SLFN5 SLITRK6 SMPD3 SNAI2 SNRPE SNTB1 SNX20 SNX24 SOWAHD SOX18 SOX2 SOX21 SOX4 SP100 SPMIP7 SPO11 SQSTM1 SRP72 SRSF10 STAT4 STIL STK40 STON1-GTF2A1L SYN2 SYVN1 TACR1 TACSTD2 TBC1D14 TBC1D22B TBKBP1 TBR1 TCF7 TEDC1 TES TET1 TEX36 THAP7 THBS2 TLK1 TMEM144 TMSB15A TNS3 TPSAB1 TRAF3IP2 TRAPPC6B TREM1 TRIM49D1 TRIM59 TRIM71 TRIML1 TRPC4 TSPAN4 TSPYL2 TTC13 TUBB2A TUBE1 TVP23B TYMS UACA UBA7 UBXN7 VHLL VIL1 VPS13C VRK1 VRK2 VTCN1 WARS1 WIPF3 WNT8B XRCC5 ZBP1 ZBTB42 ZNF22 ZNF221 ZNF222 ZNF223 ZNF230 ZNF254 ZNF277 ZNF282 ZNF462 ZNF608 ZNF644 ZNF652 ZNF675 ZNF835 ZNF85 ZNF91 ZNG1B ZSWIM1 ZZEF1
Column: 13046_2014_108_MOESM8_ESM.xls-U251_HDACi_II_vs_U251-Unnamed_14; 13046_2014_108_MOESM8_ESM.xls-Sheet1-Unnamed_14

Paper: PMC4321714
